Paper: PMC4359519
Source: Rummagene, which extracts columns of genes from supplementary tables. Genes are given as human symbols even where the study used another organism, and not in the table's order.

Column: 12920_2015_86_MOESM4_ESM.xlsx-S4_core_genes_txt-Core_Gene_Set_Genes
Genes (68): TYMS AURKA E2F8 CDC20 RACGAP1 NCAPH KPNA2 AURKB PCNA CDC6 MCM2 MCM5 TTK NEK2 MCM3 TK1 KIF2C ASPM KIF20A CCNB2 OIP5 KIF11 PBK HMGB2 SMC2 DHFR RAD51AP1 CEP55 BUB1 CENPF CENPA NCAPG TOP2A BUB1B CDC45 H2AX CCNB1 CDK1 CDCA8 RFC4 PCLAF MELK TPX2 PTTG1 GINS1 BIRC5 HMMR TRIP13 LMNB1 UBE2C CENPU CDKN3 PRC1 MKI67 FOXM1 NUSAP1 RRM2 PLK1 FEN1 CCNA2 CKS2 MCM7 NDC80 MCM4 ZWINT MAD2L1 DLGAP5 EZH2
